Source: Rummagene, which extracts columns of genes from supplementary tables. Genes are given as human symbols even where the study used another organism, and not in the table's order.

Genes (12): CCL2, CCL3, CCL7, CXCL10, EIF2AK2, IRF7, IRF9, OAS2, TLR2, TLR3, TLR7, TLR9
Column: 1465-9921-10-43.nxml--Cytokines_Chemokines
Caption: of a number of pro-inflammatory genes, TLRs and their associated intracellular signaling molecules (Table **1**)  Poly(I: C) induces up regulation of gene expression of cytokines, chemokines, signaling molecules and TLRs in the lungs of miceCXCL10TNFαCCL2CCL3CCL7TLRsTLR9TLR7TLR3TLR2Transcription FactorsIRF7ISGF3GEnzymesOAS2PKR

Paper: PMC2694181
